Paper: PMC11489397
Source: Rummagene, which extracts columns of genes from supplementary tables. Genes are given as human symbols even where the study used another organism, and not in the table's order.

Column: 12672_2024_Article_1460.nxml-Table_2-Target
Genes (9): CFTR, KDM3A, LY6D, MLN, PPM1B, PSCA, SLURP1, THSD1, TSC1

Column: 12672_2024_Article_1460.nxml-Table_3-Target
Genes (7): CFTR, KDM3A, LY6D, PPM1B, SLURP1, THSD1, TSC1

Column: 12672_2024_1460_MOESM1_ESM.xlsx-table_S2-Supplementary_Table_2_All_colocalization_results
Genes (11): AZGP1, CFTR, KDM3A, LIPA, LY6D, MLN, PPM1B, PSCA, SLURP1, THSD1, TSC1
